Paper: PMC5716440
Source: Rummagene, which extracts columns of genes from supplementary tables. Genes are given as human symbols even where the study used another organism, and not in the table's order.

Column: ijmm-40-06-1792.nxml--Highest_scoring_gene
Caption: pathways from SPIA and 11 signaling pathways from GSEA (pathways with P<0.025) were selected (**Table III**)  Score of each signaling pathway and the highest score gene in the pathwaySOS1RAF1IFNA2IFNGMTHFRIGF1CALM3UBE2BTP53BMP7
Genes (10): IGF1, IFNA2, SOS1, CALM3, IFNG, RAF1, TP53, MTHFR, UBE2B, BMP7
